Source: Rummagene, which extracts columns of genes from supplementary tables. Genes are given as human symbols even where the study used another organism, and not in the table's order.

Genes (6): POMGNT1 DPM1 B4GALT3 B4GALT2 B3GAT3 B4GALNT1
Column: fgene-13-823728.nxml--Gene_symbol
Caption: score model comprising six genes (POMGNT1, DPM1, B4GALT3, B4GALT2, B4GALNT1, and B3GAT3) was constructed (**Table 2**)  Detail information of the prognostic gene signaturesPOMGNT1DPM1B4GALT3B4GALT2B4GALNT1B3GAT3

Genes (153): ST3GAL4 ALG1L2 B3GALT5 GCNT7 ST3GAL5 B3GNT5 B4GALNT2 GALNT10 POMGNT1 ST6GAL2 B3GALT6 CHSY1 POMT1 FUT4 POFUT1 FUT8 B3GALT1 POFUT4 HAS3 ALG12 MGAT3 ST3GAL1 MGAT4C POMT2 ALG2 ST6GAL1 B3GALT4 ST6GALNAC5 GALNT13 B3GNT8 B3GALNT2 MGAT5B GALNT18 B4GALT2 B3GALT2 RFNG FUT7 HAS1 GCNT1 EOGT COLGALT2 ALG9 EXT2 ALG14 CSGALNACT2 FUT9 ALG10 MGAT4B ST8SIA1 PIGZ ST8SIA6 A3GALT2 UGCG GALNT8 MGAT2 XYLT2 A4GNT EXTL3 MGAT5 B3GAT2 B4GALT5 OGT PIGM B4GALT6 COLGALT1 MGAT4A GALNT15 FUT5 ST3GAL2 CHPF ST6GALNAC1 A4GALT B3GNT7 GCNT3 B3GNT3 UGGT1 ST8SIA4 POFUT2 ALG11 B3GAT1 ALG1 HAS2 GALNT3 EXTL1 ALG5 ST6GALNAC2 GXYLT1 XYLT1 B4GALT7 UGT3A1 B3GNT6 B3GNT2 B3GNT9 B4GALNT1 GCNT4 ST3GAL6 B4GALNT4 GALNT2 MFNG GALNT6 CSGALNACT1 ST6GALNAC4 ALG10B POGLUT1 B3GALNT1 GALNT5 GBGT1 PIGA XXYLT1 GALNT4 B4GALT4 GALNT16 ST6GALNAC3 ALG13 DPM1 ALG8 B4GALT1 LFNG GALNT7 PIGB B3GAT3 B4GALT3 B4GALNT3 ST3GAL3 GALNT14 POFUT3 B3GNT4 FUT6 FUT3 GALNT17 PIGV UGGT2 FUT2 GALNT9 ST8SIA5 EXTL2 ST6GALNAC6 GXYLT2 POMGNT2 EXT1 B3GLCT ALG6 GALNT11 ALG3 MGAT1 ST8SIA3 GALNT12 C1GALT1 ST8SIA2 ABO GALNT1 FUT1 GCNT2
Column: DataSheet2.XLSX-Sheet1-Supplementary_Table_S2
Caption: Click here for additional data file

Genes (34): ALG6 B4GALT4 XXYLT1 GCNT4 EXT2 ST3GAL4 GCNT3 ST6GALNAC4 ST6GAL1 B3GALNT1 MGAT4A ST6GALNAC5 PIGZ B4GALT2 GALNT10 C1GALT1 ALG3 ALG8 B4GALNT1 POMT2 DPM1 B4GALT6 COLGALT1 EXTL3 B4GALT3 EXTL2 ALG10 POMGNT1 POMT1 B3GAT3 PIGM POMGNT2 UGGT2 ST3GAL2
Column: DataSheet3.XLSX-Sheet1-Supplementary_Table_S3
Caption: Click here for additional data file

Paper: PMC8959637
